Paper: PMC8611729 (part 2 of 2)
Source: Rummagene, which extracts columns of genes from supplementary tables. Genes are given as human symbols even where the study used another organism, and not in the table's order.

Column: JEM_20202084_TableS7.xlsx-c6-Feature_ID
Caption: E and F and performed a pathway analysis (Fig. 3 E, Table S6, and **Table S7**)  lists genes enriched in pathways in clusters 2, 6, and 15  Click here for additional data file
Genes (92): GMPR, TRAPPC3L, HGD, PRKAR2B, CA2, OSBP2, TTN, MYZAP, ANKRD28, SNCA, MYCT1, HBA2, SELP, FRMD3, SMOX, AQP10, ITGA2B, ACRBP, PTGIR, TMEM40, PF4V1, HBB, LCN2, MYL9, ARHGAP6, LY6G6F, PPP1R14A, CTTN, GFI1B, PDZK1IP1, NRGN, TAL1, ATP8B4, RGS18, F13A1, GATA1, TREML1, MEIS1, BICDL1, HBA1, LY6G6F-LY6G6D, TRIM58, F2RL3, SPOCD1, ITGB3, MPIG6B, KLRK1, ELOVL7, CCDC141, TENT4A, OR11G2, GP1BA, TUBB1, SCGB1C2, CLDN5, GUCY1B1, ABLIM3, BEND2, P2RX1, GP9, PVALB, NFE2, PF4, CXCL5, MMRN1, P4HA3, STON2, AKAP19, GAS2L1, GNG11, HBM, HBD, SPX, ESAM, GOLGA8A, MYLK, C19orf33, PTCRA, PTGS1, CAVIN2, ALAS2, HBG2, CLEC1B, FAXDC2, LGALS12, CMTM5, ABCC3, SMIM5, PPBP, ALOX12, CLU, ENKUR

Column: JEM_20202084_TableS7.xlsx-c6-Feature_Name
Caption: E and F and performed a pathway analysis (Fig. 3 E, Table S6, and **Table S7**)  lists genes enriched in pathways in clusters 2, 6, and 15  Click here for additional data file
Genes (93): FRMD3, PF4, CMTM5, HBB, BICDL1, PF4V1, MPIG6B, ITGB3, GATA1, ENKUR, F13A1, MMRN1, MEIS1, PPP1R14A, SPX, ABLIM3, F2RL3, ELOVL7, BEND2, MYL9, GMPR, TENT4A, PDZK1IP1, SPOCD1, PPBP, SMOX, LCN2, ARHGAP6, CTTN, TREML1, CLDN5, OSBP2, CAVIN2, MT-ND6, AQP10, MYZAP, ACRBP, AKAP19, ALAS2, PTGIR, SMIM5, HBG2, LY6G6F-LY6G6D, ITGA2B, TAL1, TMEM40, SNCA, GUCY1B1, HBA1, HBA2, CCDC141, C19orf33, PTCRA, MYCT1, CLU, FAXDC2, HGD, NFE2, LY6G6F, P2RX1, TTN, GOLGA8A, GP1BA, P4HA3, CXCL5, RGS18, KLRK1, GFI1B, HBD, TRIM58, HBM, CLEC1B, LGALS12, SCGB1C2, STON2, GNG11, ATP8B4, GP9, MYLK, PTGS1, CA2, NRGN, GAS2L1, TUBB1, SELP, ABCC3, OR11G2, ALOX12, ESAM, TRAPPC3L, PRKAR2B, PVALB, ANKRD28

Column: JEM_20202084_TableS4.xlsx-Fig2Egenes-Table_S4_Genes_enriched_in_pathways_in_CD8-mPBL_and_CD8-mTIL_T_cells
Caption: NF-κB signaling, and the NRF2-mediated oxidative stress response (Fig. 2 E, Table S3, and **Table S4**)  lists genes enriched in pathways in CD8-mPBL and CD8-mTIL T cells  Click here for additional data file
Genes (590): RPL22L1, CCDC141, ATP5IF1, CLPP, YPEL3, THAP11, AGPAT2, LYSMD2, BIRC5, NAP1L4, SERBP1, ACTR3, ARMCX6, TUBB4B, OAS1, LRBA, UBE2T, MMP23B, BTLA, FAS, SRSF4, TUBA1C, APMAP, ANXA1, ARID5A, DRC2, RPS6KA1, RNF114, SAMD9L, CTSS, CD47, ZFAND5, ICA1, PTPN6, SNRNP70, METRNL, ABCB1, ETF1, ANKRD35, SPAG9, CD9, TBL1XR1, TIPARP, RGS19, RAB3GAP1, SERPINA1, SLBP, PPBP, CIAO2B, CRYBG1, LPXN, ATP5MC3, WDR33, JAK3, DCTN6, PNPLA8, CKS1B, CHCHD1, NRBP1, COX7B, TSN, PNP, CHIC2, TYMS, PSMD8, AZIN1, MBNL1, GPX4, LAIR1, MRPL32, PMEL, PSMA7, PNRC2, UBE2B, ADRB2, PLPP5, CDKN2C, TTN, BTG2, HMCES, FKBP2, TBC1D2B, LPAR6, CCL18, FANCA, RPS6KA3, S100A1, CASP3, PRKCA, IFITM3, CALU, CH25H, DNAJB6, MAP4, SERPINH1, SMARCA5, CBX3, OPA3, ELF2, TXNDC11, PHTF2, ERGIC2, EHD4, TBCD, FOSL2, RBMX, NDUFAF3, RAD21, CDKN3, CASS4, UBE2C, PAFAH1B1, B3GNT2, DRAP1, CPA5, CTNNAL1, PLAAT3, CNIH4, COA4, FTH1, CD300A, CD79B, WARS1, MYBL1, CYLD, VOPP1, PPP1CC, STMN1, MIB2, PPP2R2A, RHBDD2, NDUFB5, CLTA, KIF5B, KRAS, RALGDS, CSNK2B, VASP, LUC7L2, VCAN, SERPINB1, ZC3H12A, NFKBIE, MPST, C15orf61, RBM25, RGS16, PITPNC1, EEIG1, SLC39A1, NFATC1, HBS1L, TSHZ2, OGT, DCT, PATL2, NUDC, ARL4A, IFI35, TMEM14A, INSIG1, PRDX5, GPM6B, GOLT1B, MFAP1, RABAC1, ADAMTS6, TOP1, SMARCA2, PFDN2, TUBA1B, DNAJA4, UBE2F, STAU1, SYT11, KLRC4, DNAJA2, TNRC6B, MKI67, ARID5B, MSI2, XAF1, TLE3, COX8A, NAAA, PTPRE, HOPX, HMGB1, LPIN2, ABI3, PET117, STOM, GXYLT1, S100PBP, GLA, NDUFS6, EIF4EBP1, SH3GLB1, STK10, CSTA, CHCHD10, H2AZ2, CD84, TMEM243, CCDC28A, TCF7, MIS18BP1, SNU13, MCOLN2, S100A8, TIMP3, TARDBP, IPCEF1, SESN3, ZMYM2, DNAJB11, VEZT, S100A13, CST3, DHX36, SPTAN1, CD55, CCDC50, PSMB3, PMCH, LCP2, TMPO, SAMD3, COA6, EZH2, EIF3J, TRIM69, GNAS, TMEM70, NUDT21, CBX5, GTF2B, H1-10, PPP1R14B, PRDM1, ELOVL5, RANBP1, LAMTOR5, DZIP3, KDELR2, NUP98, LASP1, TFRC, PARP1, ENO1, GSTO1, CACNA1A, EIF1AY, KMT2A, ELMO1, ARAP2, CCNA2, MRPS14, BANF1, PCMT1, PPM1B, PDCL3, GLS, CDC20, LMAN1, COX17, PSME2, FNBP1, CENPE, CENPN, INPP4B, CLNS1A, GYG1, MPRIP, SPP1, AMD1, PLAAT4, CORO1B, S100A9, LPCAT1, SLAMF1, KDELR1, CARD16, ST6GALNAC4, SNRPG, PSMA1, CNIH1, TNFSF10, BIRC2, IFI27, MRPL42, IFIT3, FCN1, PCLAF, ZNF276, SLC38A1, TRADD, BCL2L11, SMAP2, SELL, PLIN2, MAGEH1, LSP1, DUSP2, UBE2S, CD58, MOB1A, FAF1, PSMB8, MT2A, KIF20B, NTMT1, FCER1G, PHTF1, HLA-DRB5, SLC5A3, THEMIS2, TMEM123, SSR3, IKBIP, ANXA2, DDRGK1, USP36, RASGRP1, CRIP1, PSMB2, ENY2, ZEB1, LAP3, RFX5, CALCOCO2, AK2, BARD1, MTHFD1, LDLRAP1, UBE2R2, SUMO2, BAK1, ARHGAP45, PLSCR1, NHERF1, CMPK1, ABRACL, ITK, MCTP2, CTSB, COA1, KMT5C, UGCG, S100A12, SLC25A5, ACAA2, C11orf21, ALDOC, PYURF, NCR3, EXOSC3, HSD17B11, NSMCE3, ARL2BP, C1orf56, MIF, DEGS1, AIF1, RAB1B, NUDT14, USP11, TAOK3, YAF2, DERL1, GNG5, VKORC1, GPNMB, SGK1, HILPDA, APOE, GIMAP4, GIMAP7, TSPAN5, DR1, NFAT5, IRF2, HDLBP, HMGB2, ACAP1, IDI1, OXNAD1, DNAJB14, MLANA, CCT4, MAD2L1, FKBP11, HSPA13, ITGAE, TUBA1A, ATG101, PSMB9, CCDC32, ILF2, CDK1, PELO, HLA-DMB, TERF2IP, CHD4, YRDC, S100B, TSPAN14, VIM, HSD17B7, IFI44, CD164, PPIL4, CCR7, HSBP1, ATAD1, SMAGP, TENT5C, MARCHF5, CD151, TSPAN17, USP22, LYZ, EXOSC6, CRIPT, HSPA4, FARSA, ENSA, ARHGAP9, ID2, OAZ1, SERINC1, LTAP1, SPOCK2, SF3B1, MRPL36, ARIH1, ARMH1, MAFF, LMNB1, LST1, NASP, LDLR, DOCK8, PSMA5, RAB9A, SLC1A4, NOP58, LUC7L3, GNA13, MRPL50, PNN, ZNF32, DDX3Y, CHST12, PTP4A2, ZEB2, ZNF267, TRAPPC2B, STAT5B, ACTN4, SRSF2, AURKB, SFXN1, DDIT3, MNDA, APOD, TPX2, DNAJB2, CALM3, LBH, UBL5, CISD2, HNRNPAB, UQCC2, IMP3, MCM6, NUDT4, ZNF644, C19orf53, HBP1, SOX4, AKIRIN2, MRPL51, CARS1, PFKP, PDIA6, PLEKHB2, RABGAP1L, BCL2, RYBP, LRRC28, SOCS3, RHOA, HMGA1, HBB, PRDX3, STARD7, PSMB5, ECHS1, BCL3, PPP2CA, HDAC7, SP100, CARHSP1, C14orf119, TOP2A, MOAP1, TM2D3, PHPT1, SEC11A, CD79A, NDEL1, ZC3HAV1, AKIRIN1, ATF4, MCM5, RHEB, EPS8L2, IFNGR1, ACOT7, NAP1L1, TK1, CRYAB, COPZ1, SMG1, SLC44A2, SERPINB6, YBX3, AHNAK, AIP, MGP, SAR1B, TRIM22, PIP4K2A, CD36, MANF, CD160, MRPL12, SRSF11, AGO2, NXT1, ATM, MID1IP1, PAM, PLK3, CDC14A, MLEC, LUZP1, PRKAR1B, NMB, NOSIP, GTPBP8, SLC6A6, TTC16, ARL6IP1, ACTA2, RUNX3, NUDT5, CDC42SE1, SLC3A2, NANS, HMGN1, POLR1H, CHST11, BEX3, CGGBP1, FKBP5, IDH2, C5orf15, SC5D, IFI27L2, MOB4, FKBP4, YWHAE, PPAN, MBOAT7, ANKRD37, NME1, SRI, CTSA, CHD2, SERPINE2, RAB11A, TBX21, NAE1, ASPM, SUB1, HSPA9, GTPBP1, HMGCS1

Column: JEM_20202084_TableS4.xlsx-Fig2Egenes-Unnamed_1; JEM_20202084_TableS4.xlsx-Fig2Egenes-Unnamed_4
Genes (589): EEIG1, ASPM, PMCH, PHPT1, ARAP2, GNAS, NFKBIE, PPP1R14B, ELMO1, LAMTOR5, TSN, PIP4K2A, FAF1, SLC44A2, TIPARP, LAIR1, AHNAK, SMAP2, SLC25A5, FAS, PFDN2, ATM, MIS18BP1, MPST, C1orf56, COPZ1, THEMIS2, MAP4, CACNA1A, MTHFD1, FTH1, ZNF32, YWHAE, DNAJB14, ADRB2, GIMAP4, ATG101, NANS, NDUFS6, RGS16, CALM3, SLC3A2, PMEL, RPL22L1, CRYBG1, GSTO1, CARS1, ETF1, PAM, TOP1, PLEKHB2, LYZ, CENPE, TAOK3, THAP11, TNRC6B, IFI44, PARP1, NSMCE3, MRPL50, PDCL3, TTC16, VCAN, CALCOCO2, GTF2B, NTMT1, WARS1, AGO2, MYBL1, ANKRD37, SERPINA1, INSIG1, ARMCX6, KRAS, SLBP, ID2, PPBP, HMCES, ENSA, SPAG9, COX17, SC5D, PLK3, SP100, GTPBP8, UBE2S, NME1, H2AZ2, UBE2T, SSR3, TSPAN17, PPIL4, NUDT21, CHIC2, CCT4, UBE2R2, CDC14A, PHTF2, SERPINB1, MCM6, SERPINB6, S100A13, ACTA2, PLPP5, HSBP1, APOD, IPCEF1, HBP1, CCR7, VEZT, DNAJA4, MLANA, CIAO2B, VOPP1, FCN1, SYT11, RALGDS, CYLD, CDC20, TBX21, OPA3, FOSL2, IDI1, PTP4A2, LASP1, PSMB3, CTSS, ACTR3, RAD21, PATL2, NFAT5, CSNK2B, NXT1, RGS19, SELL, RABAC1, TUBA1A, METRNL, NUDT5, FKBP2, LBH, PSMB2, NFATC1, NCR3, GLS, UGCG, LMNB1, CBX3, TOP2A, S100A12, C5orf15, LDLR, PSME2, CHST11, NHERF1, MRPL36, EPS8L2, SERINC1, UQCC2, SOCS3, PHTF1, DRC2, PDIA6, ATF4, NUDT4, SUMO2, SOX4, MNDA, PYURF, CHD4, STAT5B, PPM1B, GXYLT1, IMP3, PRDX3, PELO, MCM5, SPP1, CDK1, TBC1D2B, LSP1, S100PBP, SNRNP70, MMP23B, MIB2, NAP1L4, ALDOC, SFXN1, IFNGR1, NDUFB5, SF3B1, OAZ1, DDRGK1, SMAGP, APMAP, TMPO, ANKRD35, RAB11A, TUBA1C, LUC7L3, ARID5A, EIF3J, MID1IP1, LRRC28, MRPL12, BANF1, MLEC, C11orf21, FNBP1, CNIH1, LMAN1, NOSIP, MANF, DUSP2, LST1, CDC42SE1, TENT5C, MRPL32, DR1, STK10, LDLRAP1, DNAJB6, PLSCR1, SPTAN1, PPP1CC, TBL1XR1, VIM, HMGN1, PET117, TMEM123, BARD1, RPS6KA3, BEX3, DNAJB11, NOP58, HSD17B7, CARHSP1, MAD2L1, LPIN2, PPP2CA, CD151, OAS1, LPAR6, MAFF, ZNF276, CHD2, SRSF2, CD79B, AZIN1, HDLBP, SERBP1, CD58, CD79A, ABCB1, TNFSF10, SAMD3, TMEM70, PSMD8, CBX5, HLA-DMB, MT2A, PPP2R2A, IFI27L2, NAAA, KIF20B, KDELR2, UBE2B, CORO1B, CRIPT, ARIH1, TRAPPC2B, IRF2, PITPNC1, AGPAT2, ACOT7, CDKN2C, ADAMTS6, AKIRIN1, MOB4, PAFAH1B1, ABI3, IFI35, MAGEH1, SNRPG, BCL3, SLC1A4, RABGAP1L, YPEL3, TFRC, PSMA5, EXOSC3, KMT2A, ANXA1, CD300A, POLR1H, RASGRP1, CDKN3, LPXN, LPCAT1, WDR33, MSI2, NDEL1, HILPDA, TCF7, RYBP, FARSA, BCL2L11, PLAAT4, SGK1, DCT, TRIM69, HMGB1, NASP, EZH2, CLTA, PNP, STMN1, USP11, CCDC28A, CCL18, ACAA2, ZFAND5, STAU1, BAK1, S100A8, S100A9, ZC3H12A, SH3GLB1, PCMT1, USP36, ENO1, CTSB, NAE1, ANXA2, CASS4, MBOAT7, IFITM3, CMPK1, RBM25, SMARCA2, SLC38A1, CSTA, DDIT3, CALU, XAF1, RAB3GAP1, MFAP1, TERF2IP, FANCA, SLC39A1, ARMH1, KIF5B, ZNF644, NRBP1, STARD7, IDH2, GTPBP1, CHCHD10, YBX3, RNF114, GOLT1B, TRADD, CRIP1, RPS6KA1, ITK, ACAP1, TUBA1B, SRSF11, KDELR1, HDAC7, CPA5, TTN, PSMB8, DHX36, SLAMF1, ELF2, UBE2C, ICA1, AURKB, HMGA1, CLNS1A, HOPX, FKBP5, MIF, ITGAE, LTAP1, SAR1B, PNPLA8, COA4, EHD4, OGT, BIRC5, SRI, NDUFAF3, PSMA7, MRPL42, DERL1, ARL6IP1, GLA, CARD16, SRSF4, CHCHD1, SERPINE2, TSHZ2, CD36, EIF1AY, BTLA, COA6, HSD17B11, PLAAT3, ARID5B, CD47, AK2, ATAD1, ERGIC2, AMD1, ZEB2, RBMX, TIMP3, LAP3, TK1, H1-10, ILF2, PRKCA, GNG5, TMEM14A, HSPA9, GPM6B, VASP, CTNNAL1, HMGCS1, AIF1, CLPP, ARHGAP45, CD9, LUC7L2, RAB1B, HSPA13, TXNDC11, HBS1L, ZC3HAV1, ATP5MC3, CISD2, HMGB2, CCDC50, AKIRIN2, BIRC2, BCL2, CENPN, PSMB5, DCTN6, PNRC2, CASP3, ST6GALNAC4, RANBP1, ZMYM2, UBL5, PNN, IFIT3, SMARCA5, TM2D3, IFI27, PTPRE, PTPN6, CD164, TMEM243, ENY2, NAP1L1, UBE2F, SUB1, TLE3, ARL2BP, BTG2, PSMB9, KMT5C, MCTP2, COX7B, SMG1, ZNF267, SPOCK2, PFKP, HNRNPAB, RAB9A, RHBDD2, NMB, OXNAD1, C14orf119, ARHGAP9, CHST12, CNIH4, TPX2, AIP, RUNX3, C15orf61, TSPAN14, LCP2, HBB, TARDBP, B3GNT2, LRBA, FKBP4, CD84, YRDC, CTSA, S100A1, DZIP3, MCOLN2, DRAP1, RHOA, EXOSC6, IKBIP, GPNMB, CCDC141, CST3, ECHS1, LUZP1, ELOVL5, ACTN4, DNAJB2, MGP, TSPAN5, PRDM1, CGGBP1, SESN3, CCNA2, MKI67, C19orf53, TYMS, TBCD, FKBP11, SNU13, CRYAB, USP22, MOB1A, RFX5, KLRC4, YAF2, SLC5A3, CD160, PCLAF, MPRIP, NUDT14, GYG1, INPP4B, ATP5IF1, MRPS14, PRKAR1B, GIMAP7, APOE, FCER1G, HLA-DRB5, MOAP1, DOCK8, LYSMD2, SLC6A6, HSPA4, CH25H, GPX4, DEGS1, GNA13, ARL4A, STOM, PSMA1, RHEB, COA1, CD55, SAMD9L, DDX3Y, JAK3, EIF4EBP1, ABRACL, S100B, CKS1B, CCDC32, TRIM22, PRDX5, MRPL51, DNAJA2, NUDC, COX8A, TUBB4B, SEC11A, PPAN, VKORC1, SERPINH1, PLIN2, NUP98, MBNL1, ZEB1

Column: JEM_20202084_TableS5.xlsx-Fig3C_genes_cl20-Unnamed_0
Caption: t test, P < 0.05 of the clusters (Fig. 3, C and D; and **Table S5**)  lists signature genes for each cluster  Click here for additional data file
Genes (385): VSIG1, SERPINA1, TTN, HBD, CLEC1B, FRMD3, CLEC4E, PLS3, MXRA8, LPCAT2, KRT71, B3GNT7, ELOVL7, CENPA, CLEC7A, NANOG, SRPX, TUBB2B, NGB, NEIL3, OSBP2, MEIS1, HMMR, ST6GALNAC1, OIP5, HMSD, ALDH1A1, RNASE2, GLIS3, DCT, CDCA3, AUNIP, RNF175, CDC45, KRTAP19-1, ADPRH, TMEM220, TUBB6, MEGF6, FOXM1, FAIM2, C14orf132, SPAG6, AK5, ATP8B4, ARHGAP24, ARHGAP6, HJURP, CAVIN2, CD36, C20orf204, PTGIR, ZC3H12C, GP5, SKA3, BTNL8, ZNF467, MYLK, SPX, CD163, TRIQK, GFI1B, LGALS14, ANKRD28, MYLK2, FBLN1, MYZAP, TEDC2, E2F2, EMP2, GLDC, ESCO2, F13A1, PTX3, RGS18, UBE2C, DPPA4, ACRBP, KIR2DL4, CEBPD, NFE2, NRXN1, IGFBP5, RAD54L, SORCS3, PTCRA, VCAM1, ANKRD55, GPR143, XKRX, CA2, ASGR1, FAM111B, CA14, CSTA, SHCBP1, CXCL5, GP1BA, ADGRG1, ANPEP, HBG2, NEFL, PKMYT1, PPP1R14A, RRM2, MPIG6B, NEK2, MGP, CEBPE, CD300E, PVALB, DIAPH3, GAS2L1, POC1A, FKBP9, CX3CR1, RAD51, MMP2, CKAP2L, APOBEC3B, TREML1, RND3, ALOX12, FAXDC2, SKA1, PRKAR2B, TIMP3, TRAPPC3L, ALAS2, CA6, KLRK1, HBA1, ABO, PDK4, PIMREG, PCLAF, CLEC10A, SLC7A8, SNCA, TAL1, SFRP1, PRAME, CATSPERB, FAM153A, CAVIN1, CDC6, KIF15, TUBB1, CCN3, SPC24, CKAP4, CLEC12A, CR2, SMOX, MCM10, TP73, KIF4A, MITF, TYMS, BICDL1, SFRP5, GPC3, MYBL2, P2RX1, SPC25, RETN, PON3, SCGB1C2, CXCL13, KDELR3, S100A9, BCHE, E2F7, VCAN, TAFA1, IL17F, TK1, TRIP13, TRPM5, KRTAP4-12, LAMC3, ASF1B, CYGB, PDZK1IP1, CEP55, ATP6V1G3, GUCY1B1, MYCT1, SPARC, SCAND3, LILRB2, GAS7, RAD51AP1, SDK2, SPP1, KIF14, CCNB2, ITGB3, CTBP2, CDK1, SGO1, REG4, GCNT4, GMPR, NUPR2, PMP22, S100A12, ACTN1, NES, MGST1, BIRC5, MPEG1, DEPDC1B, OR11G2, CDC25C, AURKB, GOLGA8A, ERVH48-1, ABLIM3, LGALS12, FKBP10, ORC1, KIF2C, TMEM40, PDGFD, MND1, ADD2, NRGN, SH3RF3, NCR1, PDGFB, CDH19, ADM, PBK, RAB31, AVP, SPI1, GTSE1, LILRB4, MYL9, MKI67, CDCA2, CD80, TTK, ENKUR, DDC, CCNB1, ZAN, KIF18B, KIF23, CLC, FCN1, VSIG2, MAJIN, STON2, CDCA5, GPNMB, GATA1, TMEM272, CA8, CDCA8, LRMDA, SMIM5, NOG, CD109, CENPU, PPBP, ESPL1, GNG12, CYBB, GZMB, CDT1, MMRN1, PF4, LY6G6F, PCDH7, TTC39A, SHTN1, ITGA2B, KIF20A, KIFC1, ATP9A, DACT1, PLP1, CCL18, TENT4A, AKAP19, TOP2A, HCK, E2F8, PLK1, UHRF1, CDC20, SELP, PDLIM4, GZMH, GP9, NUF2, ZWINT, HBB, P4HA3, FBXO43, ASPM, HBM, LILRA5, TRIM58, PLBD1, CXCR6, ADTRP, LGALS2, FPR1, BNC2, FCGR1A, CNN3, SLC7A7, BEND2, HMOX1, FCER2, KCNIP4, LY6G6F-LY6G6D, SPOCD1, S1PR5, SLC18A2, C4BPB, TMEM45B, S100A8, CELA1, DEPDC1, RUMY3, ECM1, TRIM2, FDCSP, CLU, ESAM, CRYAB, BUB1B, PF4V1, CDA, ZNF516, CMTM5, PIR, POLQ, GOLT1A, TYR, SNAI2, HGD, LYZ, DSC1, CLDN5, C19orf33, F2RL3, GAL, RUMY4, LILRA1, EMP1, GNG11, CCNA2, HBA2, EDAR, DTL, DLGAP5, PTGS1, EFNA1, TNFAIP2, FAM114A1, CDC25A, KIR2DL1, ANLN, SLC1A7, GNG4, LCN2, ZNF667, AQP10, SEMA4C, CTTN, MELK, MT1A, CCDC141, P3H3, TREM1, MMP28, EXO1, LRRK2, ABCC3, TMIGD2

Column: JEM_20202084_TableS5.xlsx-Fig3C_genes_cl20-Table_S5_Signature_genes_for_each_cluster
Caption: t test, P < 0.05 of the clusters (Fig. 3, C and D; and **Table S5**)  lists signature genes for each cluster  Click here for additional data file
Genes (385): ALOX12, AK5, KIF15, FCGR1A, S100A8, HCK, CD80, CLEC1B, RUMY4, MKI67, CDC20, XKRX, PDK4, DACT1, LAMC3, DLGAP5, GLDC, MYLK2, GZMH, SPAG6, SKA1, RAD54L, OSBP2, PTX3, CXCL5, ECM1, C20orf204, CDT1, GOLGA8A, CTBP2, E2F8, CCNB1, CD36, LRMDA, DEPDC1B, ANLN, S1PR5, TUBB1, RAD51AP1, SMOX, HJURP, BTNL8, ANKRD28, ADD2, CKAP2L, MEGF6, FPR1, PMP22, RUMY3, FAM153A, KIFC1, GUCY1B1, PLK1, SPX, KRT71, TMEM40, PON3, PTCRA, PDGFD, VSIG1, SFRP1, PIR, VCAM1, HBM, RRM2, GATA1, NRXN1, SKA3, C4BPB, S100A9, LY6G6F-LY6G6D, KRTAP19-1, CDC45, TRIQK, CKAP4, DDC, SCAND3, TK1, SHTN1, CCNB2, MGST1, MYZAP, PPP1R14A, LYZ, MAJIN, CSTA, SCGB1C2, TMEM220, ST6GALNAC1, LILRA1, S100A12, GP9, AQP10, CLEC7A, KIF4A, ITGB3, SELP, ABCC3, NUF2, ALAS2, SNAI2, NCR1, RETN, PCDH7, GPNMB, TRIP13, P2RX1, CLU, SPI1, FKBP9, LILRB4, LCN2, CDA, PTGS1, ASGR1, LILRB2, CLEC12A, CYGB, ARHGAP6, CAVIN2, ADM, CLEC4E, PTGIR, PLS3, IL17F, CD163, SORCS3, AUNIP, TMEM272, PCLAF, TRIM2, SPARC, CLC, KIF14, ARHGAP24, SPC25, ADGRG1, ALDH1A1, SPOCD1, SPP1, MELK, TREM1, ADPRH, TAFA1, GPC3, KIF20A, CLDN5, CCDC141, FDCSP, GTSE1, FAIM2, HBD, ACTN1, TIMP3, ABLIM3, AKAP19, HBA2, ATP8B4, GAL, CDC25C, HBB, SEMA4C, DPPA4, CDCA2, GP1BA, F13A1, MEIS1, CATSPERB, P3H3, MYLK, ESAM, BEND2, ASPM, CA6, TREML1, POLQ, MPIG6B, PKMYT1, TRPM5, TEDC2, AURKB, KLRK1, LY6G6F, TP73, CDC25A, TUBB2B, ERVH48-1, RND3, NGB, CEBPE, EDAR, EMP2, FAM111B, ESCO2, SPC24, CENPU, F2RL3, TTN, TYR, MXRA8, SH3RF3, PVALB, LILRA5, RAD51, CAVIN1, ATP6V1G3, FKBP10, TRAPPC3L, CR2, CDCA8, E2F7, GOLT1A, CCNA2, FBLN1, SLC7A8, CDK1, NEK2, SMIM5, NANOG, SFRP5, OR11G2, MYCT1, HBG2, TAL1, CMTM5, LGALS12, CA14, ENKUR, TMEM45B, FCER2, BIRC5, CA8, CELA1, GFI1B, PDLIM4, MT1A, EFNA1, ADTRP, ZWINT, MMP28, MMP2, CCL18, ATP9A, APOBEC3B, B3GNT7, CEBPD, CA2, ZAN, NFE2, GAS7, CYBB, PLBD1, CEP55, DCT, CRYAB, VSIG2, UHRF1, BUB1B, CDCA5, FOXM1, BICDL1, NRGN, MND1, CENPA, TRIM58, AVP, TOP2A, LPCAT2, CDC6, GCNT4, SRPX, TMIGD2, RNF175, UBE2C, PLP1, ANKRD55, VCAN, HGD, KDELR3, TUBB6, OIP5, LGALS14, KIR2DL4, FAM114A1, SGO1, DIAPH3, CDH19, SLC18A2, ZC3H12C, ANPEP, PDGFB, MITF, RNASE2, DTL, GZMB, DSC1, RAB31, CD300E, ITGA2B, FRMD3, EXO1, ZNF516, ACRBP, TENT4A, MCM10, HBA1, FCN1, CNN3, LGALS2, MYBL2, TTK, KRTAP4-12, PRAME, FBXO43, NES, ABO, CD109, PIMREG, BNC2, ESPL1, GMPR, PF4V1, ORC1, LRRK2, PPBP, MGP, KIF2C, MPEG1, ZNF467, GNG4, TNFAIP2, ASF1B, MT-ND6, SLC7A7, POC1A, SLC1A7, GAS2L1, HMOX1, NEIL3, DEPDC1, E2F2, KIR2DL1, GLIS3, TTC39A, PDZK1IP1, SHCBP1, GNG11, CLEC10A, KCNIP4, ELOVL7, HMMR, PRKAR2B, FAXDC2, PBK, NOG, NUPR2, C19orf33, SERPINA1, P4HA3, PF4, KIF23, GP5, ZNF667, GNG12, SDK2, TYMS, CXCL13, EMP1, RGS18, IGFBP5, STON2, CX3CR1, BCHE, REG4, NEFL, SNCA, CTTN, CDCA3, GPR143, KIF18B, HMSD, MMRN1, CXCR6, MYL9, C14orf132
